Gene lists read by software from the paper's tables and supplementary files (Rummagene). Names were converted to human gene symbols, whatever the organism studied; row order is not kept.

Genes (5): GAPDH, GLI1, PTCH1, SHH, SMO
Column: ol-16-01-0970.nxml--Gene_name
Caption: normalized to the housekeeping gene GAPDH. All primer sequences for RT-qPCR are summarized in **Table I**  Sequences of oligonucleotides used as primers for reverse transcription quantitative polymerase chain reactionSHHSenseAntisenseGLI1PTCHSMOGAPDH

Paper: PMC6019913
